Paper: PMC12864372
Gene lists read by software from the paper's tables and supplementary files (Rummagene). Names were converted to human gene symbols, whatever the organism studied; row order is not kept.

Column: 10753_2025_2390_MOESM1_ESM.docx-7-ZWINT
Genes (12): TUBB, KIF2C, MYBL2, TOP2A, ASPM, H1-2, NUCKS1, H1-3, NUCB2, CENPF, MCM2, TUBA1B

Column: 10753_2025_2390_MOESM1_ESM.docx-7-E2F1
Genes (12): SMC2, PCNA, MCM3, CENPK, HMMR, RRM2, H1-4, H2AC14, MKI67, HMGB2, CENPW, TYMS

Column: 10753_2025_2390_MOESM1_ESM.docx-7-FEN1
Genes (12): HMGN2, NUF2, H1-5, KIF11, HMGB1, PLK1, DEK, BUB1, STMN1, CDK1, MCM4, UBE2C

Column: 10753_2025_2390_MOESM1_ESM.docx-7-FOXM1
Genes (11): CCND1, CENPN, H4C3, CCNB1, CKS1B, MCM5, UBE2T, KIF15, CENPE, TMPO, PCLAF

Column: 10753_2025_2390_MOESM1_ESM.docx-7-H2AFZ
Genes (11): TUBA1A, BUB1B, CCNE1, KIF22, SMC4, BIRC5, AURKA, MCM6, NUSAP1, H2AZ2, CENPU
